Paper: PMC7264211
Source: Rummagene, which extracts columns of genes from supplementary tables. Genes are given as human symbols even where the study used another organism, and not in the table's order.

Column: 41467_2020_16542_MOESM2_ESM.xlsx-dRNA_sequences-Gene; 41467_2020_16542_MOESM2_ESM.xlsx-sgRNA_sequences-GENE
Caption: Means of n = 3 cell culture replicates depicted by solid lines. dRNA BFP sgRNA**1**  Supplementary Data 1
Genes (6): VEGFA, CCR5, ZSCAN2, RNF112, HBB, FANCF

Column: 41467_2020_16542_MOESM2_ESM.xlsx-On-target_loci-Gene; 41467_2020_16542_MOESM2_ESM.xlsx-OT_loci-sgRNA
Caption: Means of n = 3 cell culture replicates depicted by solid lines. dRNA BFP sgRNA**1**  Supplementary Data 1
Genes (5): HBB, CCR5, ZSCAN2, FANCF, VEGFA
